Paper: PMC11794608
Gene lists read by software from the paper's tables and supplementary files (Rummagene). Names were converted to human gene symbols, whatever the organism studied; row order is not kept.

Column: 41598_2025_Article_88916.nxml-Table_2-Code
Genes (14): BPTF FANCB FANCC FANCD2 FUT2 FUT3 FUT4 FUT5 FUT6 FUT7 FUT8 FUT9 POFUT3 POFUT4

Column: 41598_2025_Article_88916.nxml-Table_3-Corr
Genes (15): BPTF FANCB FANCC FANCD2 FUT1 FUT2 FUT3 FUT4 FUT5 FUT6 FUT7 FUT8 FUT9 POFUT3 POFUT4

Column: 41598_2025_Article_88916.nxml-Table_4-Unnamed_6
Genes (11): FUT1 FUT2 FUT3 FUT4 FUT5 FUT6 FUT7 FUT8 FUT9 POFUT3 POFUT4
